Paper: PMC10775436
Source: Rummagene, which extracts columns of genes from supplementary tables. Genes are given as human symbols even where the study used another organism, and not in the table's order.

Column: 12974_2024_3014_MOESM1_ESM.docx-0-Gene
Caption: We conducted multiplex qPCR to examine gene expression of 49 markers (Table **1**)  Additional file 1. Supplementary tables including statistical details related to gene expression analysis in the ipsilateral cortex at 2-hours, 24-hours, 1-week, and 18-weeks post-injury
Genes (34): AIF1 ARG1 CCL2 CCL4 CCL5 CCR5 CD86 CXCL10 CXCR3 CYBB FOXP3 GAD1 GATA3 GFAP GLUL GRIN2B IDO1 IL10 IL2 IL33 IL6 MAP2 MRC1 NLRP3 NOS2 PHGDH PTPRC SLC1A2 SLC1A3 SOCS1 STAT1 TMEM119 TREM2 TSPO

Column: 12974_2024_3014_MOESM1_ESM.docx-1-Gene; 12974_2024_Article_3014.nxml--Genes
Genes (6): HIF1A ICAM1 MAP2 OCLN TJP1 VEGFA

Column: 12974_2024_Article_3014.nxml--Gene_name
Caption: be found in Table 2 (2-h), Table 3 (24-h), Table 4 (7-days), and Table **5**  Results of gene expression analyses from the ipsilateral cortex at 18-weeks post-CCI in male and female mice1. Vehicle + Sham (n = 5)Mean ± SD or Median [25,75 percentile]BBB integrity/vascular healthICAM1OCLNTJP1VEGFASYNAPTOPHYSINHIF1AMAP2
Genes (24): ACTB AIF1 CCR5 CD86 CXCR3 FOXP3 GAD1 GAPDH GATA3 GFAP GLUL GRIN2B MAP2 MRC1 PHGDH PTPRC SLC1A2 SLC1A3 SOCS1 STAT1 TMEM119 TREM2 UBC YWHAZ

Column: 12974_2024_Article_3014.nxml--Gene_name_1
Genes (15): ARG1 CCL2 CCL4 CCL5 CXCL10 CYBB ICAM1 IDO1 IL10 IL2 IL33 NLRP3 NOS2 OCLN TSPO
